Gene lists read by software from the paper's tables and supplementary files (Rummagene). Names were converted to human gene symbols, whatever the organism studied; row order is not kept.

Genes (65): LRP8 LRRC15 LRRC17 LRRC19 LRRC25 LRRC26 LRRC32 LRRC37B LRRC4 LRRC4B LRRC4C LRRC52 LRRC8A LRRC8B LRRC8C LRRC8D LRRC8E LRRN1 LRRN2 LRRN3 LRRN4 LRRN4CL LRRTM1 LRRTM2 LRRTM3 LRRTM4 LRTM1 LRTM2 LSAMP LSP1 LSR LST1 LTA LTB LTB4R LTB4R2 LTBP2 LTBR LTF LTK LUM LUZP2 LY6D LY6E LY6G5B LY6G5C LY6G6C LY6G6D LY6G6F LY6H LY6K LY6L LY86 LY9 LY96 LYG1 LYG2 LYNX1 LYPD1 LYPD2 LYPD3 LYPD4 LYPD5 LYPD6 LYPD6B
Column: crc-24-0176_table_s2_suppst2.docx-4-LRP8

Genes (65): C1orf56 LYPD8 LYSMD3 LYSMD4 LYVE1 LYZ LYZL1 LYZL2 LYZL4 LYZL6 M6PR MADCAM1 MAG MAGEE1 MAGT1 MAL MAL2 MALL MAMDC2 MAMDC4 MAN2B2 MANF MANSC1 MARCHF6 MARCKSL1 MARCO MARVELD1 MARVELD2 MARVELD3 MAS1 MAS1L MASP1 MASP2 MATN1 MATN2 MATN3 MATN4 MBL2 MC1R MC2R MC3R MC4R MC5R MCAM MCEMP1 MCHR1 MCHR2 MCOLN1 MCOLN2 MCOLN3 MDGA1 MDGA2 MDK MEGF10 MEGF11 MEGF6 MEGF9 MELTF MEP1A MEP1B MEPE MERTK MET METRN METRNL
Column: crc-24-0176_table_s2_suppst2.docx-4-LYPD6B

Genes (62): METTL24 MFAP2 MFAP3 MFAP3L MFAP4 MFAP5 MFGE8 MFRP MFSD2A MFSD8 MGAT4A MGP MIA MICA MICB MIF MILR1 MIP MLANA MLN MLNR MME MMEL1 MMP1 MMP10 MMP11 MMP12 MMP13 MMP14 MMP15 MMP16 MMP17 MMP19 MMP2 MMP20 MMP21 MMP23B MMP24 MMP25 MMP26 MMP28 MMP3 MMP7 MMP8 MMP9 MMRN1 MMRN2 MOG MPEG1 MPIG6B MPL MPZ MPZL1 MPZL2 MPZL3 MR1 MRAP SLC60A2 SLC67A2 SLC71A1 SLC71A2 SLC75A1
Column: crc-24-0176_table_s2_suppst2.docx-4-METRNL

Genes (48): MRAS MRC2 MRGPRD MRGPRE MRGPRF MRGPRG MRGPRX1 MRGPRX2 MRGPRX3 MRGPRX4 MS4A1 MS4A10 MS4A12 MS4A2 MS4A3 MS4A4A MS4A5 MS4A6A MS4A6E MS4A7 MS4A8 MSLN MSMB MSMP MSN MSR1 MST1 MST1R MSTN MTNR1A MTNR1B MTUS1 MUC1 MUC13 MUC15 MUC20 MUC21 MUC22 MUC4 MUC7 MUCL1 MUCL3 MUSK MXRA8 MYADM MYDGF MYOC MYOF
Column: crc-24-0176_table_s2_suppst2.docx-4-MRAP2

Genes (59): NAALAD2 NAALADL1 NAALADL2 NAE1 NALCN NAMPT NAPSA NAXD NAXE NBEA NBL1 NCAM1 NCAN NCMAP NCR1 NCR2 NCR3 NCR3LG1 NCSTN NDFIP1 NDFIP2 NDNF NDP NECTIN1 NECTIN2 NECTIN3 NECTIN4 NEGR1 NELL1 NELL2 NENF NETO1 NETO2 NEU1 NFAM1 NFASC NGEF NGF NGFR NGRN NHLRC3 NID1 NINJ1 NINJ2 NIPA1 NIPA2 NIPAL1 NIPAL4 NKAIN1 NKAIN2 NKAIN3 NKAIN4 NKD2 NKG7 NLGN1 NLGN2 NLGN3 NLGN4X NLGN4Y
Column: crc-24-0176_table_s2_suppst2.docx-4-MZB1

Genes (59): C14orf180 NMB NMBR NMS NMU NMUR1 NMUR2 NODAL NOG NOMO1 NOMO3 NOTCH1 NOTCH2 NOTCH2NLA NOTCH3 NOTCH4 NOTUM NOX1 NOX3 NOX4 NOX5 NPB NPBWR1 NPBWR2 NPC1L1 NPC2 NPFF NPFFR1 NPFFR2 NPHS1 NPIPB15 NPNT NPPA NPPB NPPC NPR1 NPR2 NPR3 NPS NPSR1 NPTN NPTX2 NPTXR NPVF NPW NPY NPY1R NPY2R NPY4R NPY5R NRCAM NRG1 NRG2 NRG3 NRG4 NRN1 NRN1L NRP1 NRP2
Column: crc-24-0176_table_s2_suppst2.docx-4-NLRP3

Genes (64): NRROS NRSN2 NRTN NRXN1 NRXN2 NRXN3 NSG1 NT5E NTF3 NTF4 NTM NTN1 NTN3 NTN4 NTN5 NTNG1 NTNG2 NTRK1 NTRK2 NTRK3 NTS NTSR1 NTSR2 NUCB1 NXPE1 NXPE3 NXPE4 NXPH1 NXPH2 NXPH3 NXPH4 NYX OAS1 OBP2A OBP2B OC90 OCA2 OCLN OCSTAMP ODAM ODAPH OGN OIT3 OLFM1 OLFM2 OLFM3 OLFM4 OLFML1 OLFML2A OLFML2B OLFML3 OLR1 OMD OMG OOSP2 OPALIN OPCML OPN1LW OPN1MW OPN1SW OPN3 OPN4 OPN5 OPRD1
Column: crc-24-0176_table_s2_suppst2.docx-4-NRP2

Genes (53): OPRL1 OPRM1 OPRPN OPTC ORAI1 ORAI2 ORAI3 ORM1 ORM2 OSCAR OSCP1 OSM OSMR OSTC OSTN OTOA OTOL1 OTOP1 OTOR OTOS OVCH1 OXER1 OXGR1 OXT OXTR P2RX1 P2RX2 P2RX3 P2RX4 P2RX5 P2RX6 P2RX7 P2RY1 P2RY10 P2RY11 P2RY12 P2RY13 P2RY14 P2RY2 P2RY4 P2RY6 P2RY8 P4HB PACC1 PAEP PAG1 PAM PAMR1 PANX1 PANX2 PANX3 PAPLN PAPPA
Column: crc-24-0176_table_s2_suppst2.docx-4-OPRK1

Genes (63): PAQR5 PAQR6 PAQR7 PAQR8 PAQR9 PARD6A PARM1 PATE1 PATE2 PATE3 PCDH1 PCDH10 PCDH11Y PCDH15 PCDH17 PCDH18 PCDH20 PCDH8 PCDH9 PCDHA1 PCDHA10 PCDHA11 PCDHA13 PCDHA2 PCDHA3 PCDHA4 PCDHA5 PCDHA6 PCDHA7 PCDHA8 PCDHA9 PCDHAC1 PCDHAC2 PCDHB1 PCDHB10 PCDHB11 PCDHB12 PCDHB13 PCDHB14 PCDHB15 PCDHB16 PCDHB2 PCDHB3 PCDHB4 PCDHB5 PCDHB6 PCDHB7 PCDHB8 PCDHB9 PCDHGA1 PCDHGA10 PCDHGA11 PCDHGA12 PCDHGA2 PCDHGA3 PCDHGA4 PCDHGA5 PCDHGA6 PCDHGA7 PCDHGA8 PCDHGA9 PCDHGB1 PCDHGB2
Column: crc-24-0176_table_s2_suppst2.docx-4-PAQR4

Genes (61): PCDHGB4 PCDHGB5 PCDHGB6 PCDHGB7 PCDHGC3 PCDHGC4 PCDHGC5 PCOLCE PCOLCE2 PCSK1N PCSK2 PCSK5 PCSK6 PCSK7 PCSK9 PCYOX1 PCYOX1L PDCD1 PDCD1LG2 PDCD6IP PDGFA PDGFB PDGFC PDGFD PDGFRA PDGFRB PDGFRL PDIA6 PDLIM5 PDPN PDYN PEAR1 PECAM1 PENK PERP PF4 PF4V1 PGA3 PGA4 PGA5 PGAP6 PGC PGF PGLYRP1 PGLYRP2 PGLYRP3 PGLYRP4 PGRMC1 PHEX PI15 PI16 PI3 PIANP PIBF1 PIEZO1 PIGBOS1 PIGF PIGO PIGP PIGQ PIGR
Column: crc-24-0176_table_s2_suppst2.docx-4-PCDHGB3

Genes (57): PIGU PIGZ PIK3IP1 PILRA PILRB PINLYP PIP PKD1L1 PKD1L2 PKD2 PKD2L1 PKD2L2 PKDCC PLA1A PLA2G10 PLA2G12A PLA2G12B PLA2G15 PLA2G1B PLA2G2A PLA2G2C PLA2G2D PLA2G2E PLA2G2F PLA2G3 PLA2G5 PLA2G7 PLA2R1 PLAC1 PLAC9 PLAT PLAU PLAUR PLB1 PLET1 PLG PLGLB2 PLGRKT PLLP PLP1 PLP2 PLPP1 PLPP2 PLPP3 PLPP7 PLSCR1 PLSCR2 PLSCR3 PLSCR4 PLTP PLVAP PLXDC1 PLXDC2 PLXNA1 PLXNA2 PLXNA3 PLXNA4
Column: crc-24-0176_table_s2_suppst2.docx-5-PIGR

Genes (69): PLXNB1 PLXNB2 PLXNC1 PLXND1 PM20D1 PMCH PMEL PMP22 PNLDC1 PNLIP PNLIPRP1 PNLIPRP2 PNLIPRP3 PNOC PNPLA2 PODN PODNL1 PODXL PODXL2 POMC PON1 PON3 POPDC2 POPDC3 PORCN POSTN POTED PPBP PPIA PPM1L PPP1R3F PPT1 PPY PRADC1 PRAP1 PRB2 PRB3 PRCD PRELP PRF1 PRG2 PRIMA1 PRKCA PRKCH PRL PRLH PRLHR PRLR PRMT8 PRND PRNP PROC PROCR PROK1 PROK2 PROKR1 PROKR2 PROM1 PROM2 PROS1 PROZ PRR27 PRR4 PRR7 PRRG1 PRRG2 PRRG3 PRRG4 PRRT1
Column: crc-24-0176_table_s2_suppst2.docx-5-PLXNA4

Genes (68): PRRT2 PRRT3 PRSS1 PRSS12 PRSS2 PRSS21 PRSS22 PRSS23 PRSS27 PRSS3 PRSS33 PRSS35 PRSS36 PRSS37 PRSS38 PRSS41 PRSS48 PRSS53 PRSS54 PRSS55 PRSS57 PRSS58 PRSS8 PRTN3 PRXL2A PSAP PSAPL1 PSCA PSEN1 PSEN2 PSENEN PSG1 PSG11 PSG2 PSG3 PSG4 PSG5 PSG6 PSG7 PSG8 PSG9 PSORS1C2 PSPN PTAFR PTCH1 PTCH2 PTCRA PTEN PTGDR PTGDR2 PTGDS PTGER1 PTGER2 PTGER3 PTGER4 PTGFR PTGFRN PTGIR PTH PTH1R PTH2 PTH2R PTHLH PTK7 PTN PTPRA PTPRB PTPRC
Column: crc-24-0176_table_s2_suppst2.docx-5-PRRT1

Genes (64): PTPRD PTPRE PTPRF PTPRG PTPRH PTPRJ PTPRK PTPRM PTPRN PTPRN2 PTPRO PTPRR PTPRS PTPRT PTTG1IP PTX3 PTX4 PVR PVRIG PXDN PXK PYM1 PYY PZP QPCT QRFP QRFPR QSOX1 QSOX2 R3HDML RAET1E RAET1G RAET1L RAMP1 RAMP2 RAMP3 RARRES2 RBP3 RBP4 RECK REEP2 REG1A REG1B REG3A REG3G REG4 RELL1 RELL2 RELT REN RESP18 RET RETN RETNLB RFTN2 RGMA RGMB RGR RGS9BP RHAG RHBDD1 RHBDD2 RHBDL2 RHBG
Column: crc-24-0176_table_s2_suppst2.docx-5-PTPRCAP

Genes (62): RHCG RHD RHEB RHO RIPOR2 RLN1 RLN2 RLN3 RNASE1 RNASE10 RNASE11 RNASE12 RNASE13 RNASE3 RNASE4 RNASE6 RNASE7 RNASE8 RNASE9 RNASET2 RNF130 RNF150 RNF180 RNF215 RNF43 RNFT2 RNLS RNPEP ROBO1 ROBO2 ROBO3 ROBO4 ROR1 ROR2 ROS1 RPSA RPTN RRAS2 RRH RS1 RSPO1 RSPO2 RSPO3 RSPO4 RSPRY1 RTBDN RTL8C RTN4R RTN4RL1 RTN4RL2 RTP1 RTP2 RXFP1 RXFP2 RXFP3 RXFP4 RXYLT1 RYK S100A12 S100A13 S100A7 S100A8
Column: crc-24-0176_table_s2_suppst2.docx-5-RHCE

Genes (61): S100A9 S1PR1 S1PR2 S1PR3 S1PR4 S1PR5 SAA1 SAA2 SAA4 SAMD1 SBSN SBSPON SCAMP5 SCARA3 SCARA5 SCARB1 SCARF1 SCARF2 SCG2 SCG3 SCG5 SCGB1A1 SCGB1C1 SCGB1C2 SCGB1D1 SCGB1D2 SCGB1D4 SCGB2B2 SCGB3A1 SCGB3A2 SCGN SCIMP SCN10A SCN1B SCN2B SCN3B SCN4A SCN4B SCN5A SCN9A SCNN1A SCNN1B SCNN1D SCNN1G SCPEP1 SCRG1 SCT SCTR SCUBE1 SCUBE2 SCUBE3 SDC1 SDC2 SDC3 SDC4 SDCBP SDF2 SDK1 SDK2 SEC23B SEC61G
Column: crc-24-0176_table_s2_suppst2.docx-5-S100A9

Genes (64): SECTM1 SELE SELENOP SELENOW SELL SELP SELPLG SEMA3A SEMA3B SEMA3C SEMA3D SEMA3E SEMA3F SEMA3G SEMA4A SEMA4B SEMA4C SEMA4D SEMA4F SEMA4G SEMA5A SEMA5B SEMA6A SEMA6B SEMA6C SEMA6D SEMA7A SEMG1 SEMG2 SERBP1 SERINC1 SERINC3 SERP1 SERPINA1 SERPINA10 SERPINA11 SERPINA12 SERPINA3 SERPINA4 SERPINA5 SERPINA6 SERPINA7 SERPINA9 SERPINB1 SERPINB2 SERPINB3 SERPINB4 SERPINB5 SERPINC1 SERPINE1 SERPINE2 SERPINE3 SERPINF1 SERPINF2 SERPING1 SERPINI2 SEZ6 SEZ6L SEZ6L2 SFN SFRP1 SFRP2 SFRP4 SFRP5
Column: crc-24-0176_table_s2_suppst2.docx-5-SECTM1

Genes (58): SFTPA1 SFTPA2 SFTPB SFTPC SFTPD SGCA SGCB SGCD SGCE SGCG SGCZ SHBG SHISA2 SHISA4 SHISA5 SHISA7 SHISA8 SHISA9 SHISAL1 SIAE SIDT1 SIGIRR SIGLEC1 SIGLEC10 SIGLEC11 SIGLEC12 SIGLEC14 SIGLEC15 SIGLEC5 SIGLEC6 SIGLEC7 SIGLEC8 SIGLEC9 SIGLECL1 SIGMAR1 SIRPA SIRPB1 SIRPB2 SIRPD SIRPG SIT1 SLAMF1 SLAMF6 SLAMF7 SLAMF8 SLAMF9 SLC10A1 SLC10A2 SLC10A4 SLC10A5 SLC10A6 SLC11A1 SLC11A2 SLC12A1 SLC12A2 SLC12A3 SLC12A6 SLC12A8
Column: crc-24-0176_table_s2_suppst2.docx-5-SFTA2

Genes (64): SLC12A9 SLC13A1 SLC13A2 SLC13A3 SLC13A4 SLC13A5 SLC14A1 SLC15A1 SLC15A2 SLC15A3 SLC16A1 SLC16A10 SLC16A14 SLC16A2 SLC16A3 SLC16A4 SLC16A5 SLC16A6 SLC16A7 SLC16A8 SLC17A3 SLC17A4 SLC17A7 SLC18A1 SLC18A2 SLC18B1 SLC19A1 SLC19A2 SLC19A3 SLC1A1 SLC1A2 SLC1A3 SLC1A4 SLC1A5 SLC1A6 SLC1A7 SLC20A1 SLC20A2 SLC22A1 SLC22A10 SLC22A11 SLC22A12 SLC22A13 SLC22A14 SLC22A16 SLC22A17 SLC22A2 SLC22A23 SLC22A24 SLC22A25 SLC22A31 SLC22A4 SLC22A5 SLC22A6 SLC22A7 SLC22A8 SLC22A9 SLC23A1 SLC23A2 SLC23A3 SLC24A1 SLC24A3 SLC24A4 SLC67A1
Column: crc-24-0176_table_s2_suppst2.docx-5-SLC12A9

Genes (65): SLC26A1 SLC26A11 SLC26A2 SLC26A3 SLC26A4 SLC26A5 SLC26A6 SLC26A7 SLC26A8 SLC26A9 SLC27A1 SLC27A3 SLC27A4 SLC27A6 SLC28A1 SLC28A2 SLC28A3 SLC29A1 SLC29A2 SLC29A3 SLC29A4 SLC2A1 SLC2A10 SLC2A11 SLC2A12 SLC2A13 SLC2A14 SLC2A2 SLC2A3 SLC2A4 SLC2A5 SLC2A6 SLC2A7 SLC2A8 SLC2A9 SLC30A1 SLC30A10 SLC30A5 SLC30A7 SLC30A8 SLC31A1 SLC31A2 SLC33A1 SLC34A1 SLC34A2 SLC34A3 SLC35D2 SLC35F2 SLC35G2 SLC36A1 SLC36A2 SLC36A3 SLC36A4 SLC38A1 SLC38A2 SLC38A3 SLC38A4 SLC38A5 SLC38A6 SLC38A7 SLC38A8 SLC39A1 SLC39A12 SLC39A14 SLC39A2
Column: crc-24-0176_table_s2_suppst2.docx-5-SLC24A5

Genes (54): SLC39A3 SLC39A4 SLC39A5 SLC39A6 SLC39A8 SLC39A9 SLC3A1 SLC3A2 SLC40A1 SLC41A1 SLC41A2 SLC41A3 SLC43A1 SLC43A2 SLC43A3 SLC44A2 SLC44A3 SLC44A4 SLC44A5 SLC45A1 SLC45A2 SLC45A3 SLC46A1 SLC46A2 SLC46A3 SLC47A1 SLC47A2 SLC4A1 SLC4A10 SLC4A11 SLC4A2 SLC4A4 SLC4A7 SLC4A8 SLC50A1 SLC51A SLC51B SLC52A1 SLC52A2 SLC52A3 SLC5A1 SLC5A10 SLC5A11 SLC5A12 SLC5A2 SLC5A3 SLC5A4 SLC5A5 SLC5A6 SLC5A7 SLC5A8 SLC5A9 SLC6A1 SLC6A11
Column: crc-24-0176_table_s2_suppst2.docx-6-SLC39A3

Genes (64): NHERF1 SLC6A12 SLC6A13 SLC6A14 SLC6A15 SLC6A16 SLC6A17 SLC6A18 SLC6A19 SLC6A2 SLC6A20 SLC6A3 SLC6A4 SLC6A5 SLC6A6 SLC6A7 SLC6A8 SLC6A9 SLC7A1 SLC7A10 SLC7A11 SLC7A13 SLC7A2 SLC7A3 SLC7A5 SLC7A6 SLC7A7 SLC7A8 SLC7A9 SLC8A1 SLC8A2 SLC8A3 SLC8B1 SLC9A1 SLC9A2 SLC9A3 SLC9A5 SLC9A6 SLC9A7 SLC9B1 SLCO1A2 SLCO1B1 SLCO1B3 SLCO1C1 SLCO2A1 SLCO2B1 SLCO3A1 SLCO4A1 SLCO4C1 SLCO5A1 SLCO6A1 SLIT1 SLIT2 SLIT3 SLITRK1 SLITRK2 SLITRK3 SLITRK4 SLITRK5 SLITRK6 SLMAP SLPI SLURP1 SLURP2
Column: crc-24-0176_table_s2_suppst2.docx-6-SLC6A11

Genes (71): SMIM1 SMIM23 SMIM29 SMIM7 SMIM9 SMO SMOC1 SMOC2 SMPD1 SMPD2 SMPD3 SMPDL3A SMPDL3B SMR3A SMR3B SNAP23 SNCA SNED1 SNORC SOD3 SORBS1 SORD SORL1 SORT1 SOST SOSTDC1 SPA17 SPACA1 SPACA3 SPACA4 SPACA5 SPACA6 SPACA7 SPAG11B SPAM1 SPARC SPARCL1 SPATA20 SPATA6 SPCS1 SPG11 SPINK1 SPINK13 SPINK14 SPINK2 SPINK4 SPINK5 SPINK6 SPINK7 SPINK8 SPINK9 SPINT1 SPINT2 SPINT3 SPINT4 SPN SPNS3 SPOCK1 SPOCK2 SPOCK3 SPON1 SPON2 SPP1 SPRED1 SPRN SPX SRGN SRI SRPX SRPX2 SSC4D
Column: crc-24-0176_table_s2_suppst2.docx-6-SMAGP

Genes (65): SSPN SST SSTR1 SSTR2 SSTR3 SSTR4 SSTR5 ST14 ST3GAL1 ST3GAL2 ST3GAL3 ST3GAL4 ST6GAL1 ST7 STAB2 STARD3 STARD3NL STATH STBD1 STC1 STC2 STEAP1 STEAP1B STEAP2 STEAP4 STIM1 STIM2 STING1 STOM STOML1 STOML3 STRA6 STX1A STX3 STX4 STXBP3 STYK1 SUCNR1 SULF1 SUSD1 SUSD2 SUSD3 SUSD4 SUSD5 SUSD6 SV2A SV2B SV2C SVBP SYNDIG1 SYNDIG1L SYNGR2 SYNGR4 SYT14 SYT15 SYT8 TAAR1 TAAR2 TAAR5 TAAR6 TAAR8 TAAR9 TAC1 TAC3 TAC4
Column: crc-24-0176_table_s2_suppst2.docx-6-SSC5D

Genes (67): CRIPTO SPMIP8 TACR1 TACR2 TACR3 TACSTD2 TAFA1 TAFA2 TAFA3 TAFA4 TAFA5 TAGLN2 TAOK3 TAPBPL TAPT1 TARM1 TAS1R1 TAS1R2 TAS1R3 TAS2R1 TAS2R10 TAS2R13 TAS2R14 TAS2R16 TAS2R19 TAS2R20 TAS2R3 TAS2R30 TAS2R31 TAS2R38 TAS2R39 TAS2R4 TAS2R40 TAS2R41 TAS2R42 TAS2R43 TAS2R45 TAS2R46 TAS2R5 TAS2R50 TAS2R60 TAS2R7 TAS2R8 TAS2R9 TBXA2R TCN1 TCN2 TCTA TCTN1 TCTN2 TCTN3 TECTB TEK TENM1 TEX101 TEX264 TEX29 TF TFF1 TFF2 TFF3 TFPI TFPI2 TFR2 TFRC TG TGFA
Column: crc-24-0176_table_s2_suppst2.docx-6-TACR1

Genes (72): TGFA TGFB1 TGFB2 TGFB3 TGFBI TGFBR1 TGFBR2 TGFBR3 TGFBR3L TGM2 TGOLN2 THBD THBS4 THEM6 THNSL2 THOP1 THPO THSD1 THSD4 THSD7A THY1 TICAM2 TIE1 TIGIT TIMD4 TIMP1 TIMP2 TIMP3 TIMP4 TINAG TINAGL1 TIRAP TLCD2 TLCD3A TLL1 TLR1 TLR10 TLR2 TLR3 TLR4 TLR5 TLR6 TLR7 TLR8 TLR9 TM2D1 TM4SF1 TM4SF18 TM4SF19 TM4SF4 TM4SF5 TM7SF3 TM9SF2 TMC1 TMC2 TMC3 TMC4 TMC5 TMC7 TMDD1 TMED1 TMED10 TMEFF1 TMEFF2 TMEM106A TMEM108 TMEM119 TMEM120A TMEM123 TMEM132A TMEM132B TMEM132C
Column: crc-24-0176_table_s2_suppst2.docx-6-TGFA

Genes (67): SMIM43 TMEM132E TMEM134 TMEM139 TMEM140 TMEM150A TMEM150B TMEM150C TMEM154 TMEM156 TMEM161A TMEM163 TMEM167A TMEM167B TMEM169 TMEM170B TMEM178A TMEM182 TMEM184B TMEM190 TMEM198 TMEM200A TMEM204 TMEM205 TMEM210 TMEM213 TMEM219 TMEM222 TMEM229B TMEM233 TMEM238 TMEM25 TMEM256 TMEM273 TMEM39A TMEM44 TMEM47 TMEM50A TMEM59 TMEM63A TMEM65 TMEM67 TMEM79 TMEM81 TMEM86A TMEM86B TMEM88 TMEM89 TMEM8B TMEM9 TMEM91 TMEM92 TMEM95 TMEM97 TMIE TMIGD1 TMIGD2 TMIGD3 TMPRSS11A TMPRSS11B TMPRSS11D TMPRSS11E TMPRSS11F TMPRSS12 TMPRSS13 TMPRSS15 TMPRSS2
Column: crc-24-0176_table_s2_suppst2.docx-6-TMEM132D

Genes (51): TMPRSS3 TMPRSS4 TMPRSS5 TMPRSS6 TMPRSS7 TMPRSS9 TMX1 TMX2 TNC TNF TNFRSF10A TNFRSF10B TNFRSF10C TNFRSF10D TNFRSF11A TNFRSF11B TNFRSF12A TNFRSF13B TNFRSF13C TNFRSF14 TNFRSF17 TNFRSF18 TNFRSF19 TNFRSF1A TNFRSF1B TNFRSF21 TNFRSF25 TNFRSF4 TNFRSF6B TNFRSF8 TNFRSF9 TNFSF10 TNFSF11 TNFSF12 TNFSF13 TNFSF13B TNFSF14 TNFSF15 TNFSF18 TNFSF4 TNFSF8 TNFSF9 TNMD TNN TOR2A TP53I11 TP53I13 TPBG TPBGL TPCN1 TPCN2
Column: crc-24-0176_table_s2_suppst2.docx-6-TMPRSS2

Genes (60): TPSAB1 TPSB2 TPSD1 TRABD2A TRABD2B TRAF3IP3 TRARG1 TRAT1 TREH TREM1 TREM2 TREML1 TREML2 TREML4 TRH TRHDE TRHR TRIL TRIM72 TRO TRPA1 TRPC1 TRPC4 TRPC5 TRPC6 TRPC7 TRPM2 TRPM3 TRPM5 TRPM6 TRPM7 TRPM8 TRPV1 TRPV2 TRPV3 TRPV4 TRPV5 TRPV6 TSHB TSHR TSKU TSLP TSPAN1 TSPAN10 TSPAN11 TSPAN12 TSPAN13 TSPAN14 TSPAN15 TSPAN16 TSPAN17 TSPAN18 TSPAN19 TSPAN2 TSPAN3 TSPAN31 TSPAN32 TSPAN33 TSPAN4 TSPAN5
Column: crc-24-0176_table_s2_suppst2.docx-6-TPO

Genes (66): TSPAN7 TSPAN8 TSPAN9 TSPEAR TTR TTYH1 TTYH2 TTYH3 TUB TUFT1 TULP1 TULP2 TULP3 TWSG1 TXN TXNDC15 TXNDC16 TYRO3 TYROBP UBAC1 UBE2B UBL3 UCMA UCN UCN2 UCN3 UGT2A1 UGT2A3 UGT3A1 UGT3A2 ULBP1 ULBP2 ULBP3 UMOD UMODL1 UNC5A UNC5B UNC5C UNC5CL UNC5D UPK1A UPK1B UPK3A UPK3B UPK3BL1 UTS2 UTS2B UTS2R VANGL1 VANGL2 VASH1 VASH2 VASN VASP VCAM1 VCL VDAC1 VEGFA VEGFB VEGFC VEGFD VGF VIP VIPR1 VIPR2 VIT
Column: crc-24-0176_table_s2_suppst2.docx-6-TSPAN6

Genes (10): VLDLR VMO1 VMP1 VN1R1 VN1R2 VN1R3 VN1R4 VN1R5 VNN1 VNN2
Column: crc-24-0176_table_s2_suppst2.docx-7-VLDLR

Genes (11): VPREB1 VSIG1 VSIG10 VSIG2 VSIG4 VSIG8 VSIR VSTM1 VSTM2A VSTM2B VSTM4
Column: crc-24-0176_table_s2_suppst2.docx-7-VOPP1

Genes (11): VTCN1 VTI1A VTN VWA1 VWA2 VWA3A VWA5B1 VWA7 VWC2 VWC2L VWCE
Column: crc-24-0176_table_s2_suppst2.docx-7-VSTM5

Genes (12): VWF WFDC1 WFDC10A WFDC10B WFDC11 WFDC12 WFDC13 WFDC2 WFDC3 WFDC5 WFDC6 WFDC8
Column: crc-24-0176_table_s2_suppst2.docx-7-VWDE

Genes (12): WFDC9 WFIKKN1 WFIKKN2 WIF1 WNT1 WNT10A WNT10B WNT11 WNT16 WNT2 WNT2B WNT3
Column: crc-24-0176_table_s2_suppst2.docx-7-WFDC9

Genes (8): WNT3A WNT4 WNT5A WNT5B WNT6 WNT7A WNT7B WNT8A
Column: crc-24-0176_table_s2_suppst2.docx-7-WNT3A

Genes (9): WNT9A WNT9B WWP1 XCL1 XCL2 XCR1 XG XK XKR8
Column: crc-24-0176_table_s2_suppst2.docx-7-WNT8B

Genes (10): XPNPEP2 XPR1 XYLT1 YBX1 YIF1B YIPF3 YKT6 ZACN ZDHHC3 ZDHHC5
Column: crc-24-0176_table_s2_suppst2.docx-7-XKRX

Genes (8): ZG16 ZG16B ZMYND19 ZNRF3 ZP1 ZP2 ZP3 ZP4
Column: crc-24-0176_table_s2_suppst2.docx-7-ZFYVE27

Genes (52): B2M CD247 CFC1 CHRNA10 CHRNB2 CHRNB4 CLEC4D CNGB1 CNGB3 CNTN1 CRHR1 CRIPTO CSF2RB CXCR5 CYBB DPP4 DRD2 DRD4 DUOXA2 ENG ENO2 EPHA2 ERBB2 ERBB3 ERBB4 FCER1G GABBR2 GJA8 GJB4 GLP1R GLRB GNG2 GP1BB GRIK1 GRIK3 GRIK5 GRIN2A GRIN2B GRIN2C GRIN2D HCN2 HCN3 HJV HTR1A KCND2 LILRA4 MTNR1A MTNR1B PAQR8 RGMA RGMB TGFBR3
Column: crc-24-0176_table_s2_suppst2.docx-8-CD3D_CD3E_1

Genes (51): B2M FLT1 FLT4 HCST ITGB2 ITGB5 ITGB6 ITGB8 KCNA2 KCNA4 KCNA5 KCNA6 KCND2 KCNE1 KCNE2 KCNG1 KCNG3 KCNG4 KCNH1 KCNH2 KCNH5 KCNH6 KCNIP2 KCNJ16 KCNJ4 KCNJ5 KCNJ6 KCNJ9 KCNK9 KCNQ1 KCNQ3 KCNS1 KCNS2 KCNS3 KCNV1 KLRD1 LRFN2 LRFN3 LRFN4 LRFN5 LTB MCOLN2 MCOLN3 MEP1B MOG MRAP2 NDFIP2 NLGN2 NPHS1 TRPV5 XK
Column: crc-24-0176_table_s2_suppst2.docx-8-ITGB3

Genes (19): ADRA2A CCR5 CNR1 KDR NLGN3 NRP2 NRXN1 OPRD1 OPRK1 OPRL1 P2RX2 P2RX3 P2RX4 P2RX5 P2RX6 PLXNA1 PLXNA2 PLXNA4 SSTR2
Column: crc-24-0176_table_s2_suppst2.docx-9-NLGN3

Genes (11): CALCRL P2RX5 P2RX6 PANX2 PDGFRB PKD2L1 PLXNB2 SCN10A SCN4A SCN5A SCN9A
Column: crc-24-0176_table_s2_suppst2.docx-9-P2RX4

Genes (19): ACVR2A ACVR2B AMHR2 BMPR2 SGCD SLC51B SLC7A10 SLC7A11 SLC7A5 SLC7A6 SLC7A7 SLC7A8 SLC7A9 SSTR3 SSTR5 STIM2 TAS1R3 TGFBR2 TIE1
Column: crc-24-0176_table_s2_suppst2.docx-9-SCN5A

Paper: PMC11583010 (part 2 of 2)
